Paper: PMC5752717
Source: Rummagene, which extracts columns of genes from supplementary tables. Genes are given as human symbols even where the study used another organism, and not in the table's order.

Column: WJG-23-8570.nxml--ID
Caption: AC was diagnosed based on the following clinical symptoms: (**1**)  Clinical information for 19 allergic colitis infantsAC1AC2AC3AC4AC5AC6AC7AC8AC9AC10AC11AC12AC13AC14AC15AC16AC17AC18AC19
Genes (10): ADCY1, ADCY2, ADCY3, ADCY4, ADCY5, ADCY6, ADCY7, ADCY8, ADCY9, POLR1D
